Paper: PMC11465920
Gene lists read by software from the paper's tables and supplementary files (Rummagene). Names were converted to human gene symbols, whatever the organism studied; row order is not kept.

Column: 12014_2024_Article_9510.nxml-Table_1-GeneSymbol
Genes (10): BMP1 GNAI1 GRN HMGN5 ITGA4 LBP MFAP4 SFTPA2 SMIM1 UGGT1

Column: 12014_2024_Article_9510.nxml-Table_2-GeneSymbol
Genes (10): CD63 CD81 CES1 GLIPR2 LCK PSMB4 PSMB8 RAB30 RAB35 RAP1B

Column: 12014_2024_9510_MOESM18_ESM.xlsx-Proteins-GeneSymbol
Genes (873): A1BG A2M ABCB11 ABCB5 ABCB6 ACE ACLY ACTA1 ACTA2 ACTBL2 ACTC1 ACTG1 ACTG2 ADAM10 ADAMTS13 ADH1A ADH1B ADH1C ADIPOQ AFM AGT AHCY AHSG AHSP AIFM3 AKT1 AKT2 AKT3 ALAD ALB ALDH16A1 ALDOA ALDOB ALPL AMBP AMY1B AMY1C ANG ANGPT1 ANGPTL1 ANGPTL2 ANGPTL3 ANGPTL6 ANK1 ANPEP ANXA1 ANXA2 ANXA5 ANXA7 AOC2 AOC3 APCS APEH APOA1 APOA2 APOA4 APOA5 APOB APOC1 APOC2 APOC3 APOC4 APOD APOE APOF APOH APOL1 APOM AQP1 ARF1 ARF3 ARF4 ARG1 ARHGAP29 ARL4D ARPC1B ASL ATP12A ATP1A1 ATP1A2 ATP1A3 ATP1A4 ATP1B3 ATP2A1 ATP2A2 ATP2A3 ATP2B1 ATP2B2 ATP2B3 ATP2B4 ATP4A ATP6V0A1 ATP6V0C ATP6V0D1 ATRN AZGP1 B2M BAIAP2 BAIAP2L1 BASP1 BCAM BCHE BDP1 BLMH BLVRB BMP1 BPIFB1 BRMS1 BRMS1L BSG BST1 BST2 BTD C10orf120 C16orf54 C1QA C1QB C1QC C1QTNF1 C1QTNF3 C1R C1RL C1S C2 C20orf144 C3 C4A C4BPA C4BPB C4B_2 C5 C5AR1 C6 C7 C8A C8B C8G C9 CA1 CA11 CA4 CALM2 CALML5 CALML6 CAMP CAP1 CASP14 CAT CAVIN2 CCSER1 CCT2 CCT3 CCT4 CCT5 CCT6A CCT7 CD109 CD14 CD151 CD163 CD34 CD36 CD37 CD44 CD59 CD5L CD63 CD81 CD82 CD9 CD99 CDC42 CDH5 CENPF CES1 CETP CFAP263 CFB CFD CFH CFHR1 CFHR2 CFHR3 CFHR4 CFHR5 CFI CFL1 CFL2 CFP CHD7 CHIT1 CIDEB CILP CKMT1B CLCA1 CLDN5 CLEC3B CLIC1 CLRN3 CLTC CLTCL1 CLU CNDP1 CNPY3 CNTN2 COL6A1 COL6A2 COL6A3 COLEC10 COLEC11 COMP CORO1A CP CPB2 CPN1 CPN2 CR1 CREBZF CRISP3 CRP CRTAC1 CSF1R CST3 CTSD CTSG CXCL8 CYP46A1 DBH DCD DCXR DEFA3 DERA DNPEP DOK6 DPP4 DSC1 DSCAM DSG1 DSP ECM1 EEF1A2 EFEMP1 EHBP1L1 EHD1 EHD3 EMILIN1 EMILIN2 ENPEP EPB42 EPS8 EPX ERCC3 ERICH4 ERMAP ERN1 ETFA EXTL2 EZR F10 F11 F11R F12 F13A1 F13B F2 F5 F7 F8 F9 FABP4 FABP5 FAM151A FAT1 FBLN1 FBN1 FCER1G FCGBP FCGR3A FCGR3B FCMR FCN1 FCN2 FCN3 FERMT3 FETUB FGA FGB FGG FGL1 FGL2 FLG2 FLNA FLNB FLNC FLOT1 FLOT2 FN1 FRMPD3 FTH1 FTL FYN GALC GANAB GAP43 GAPDH GC GCC2 GDA GDI2 GFAP GFM2 GGH GGT1 GLIPR2 GLUD1 GNA14 GNAI1 GNAI2 GNAI3 GNAL GNAO1 GNAS GNAT1 GNAT2 GNAT3 GNB1 GNB2 GNB3 GNB4 GOLGA8K GP1BA GP1BB GP9 GPLD1 GPRC5C GPX3 GRIK3 GRK2 GRN GSN GUSB GYPC GZMH H1-3 H1-4 H1-5 H1-6 H2AC17 H2AC20 H2AC7 H2BC11 H2BC13 H2BC15 H2BC18 H2BC3 H4C16 HABP2 HBA2 HBB HBD HBE1 HBG1 HBG2 HEG1 HEPACAM HFE HGFAC HIRA HLA-A HLA-B HLA-C HLA-DQA2 HLA-DRA HLA-DRB3 HLA-DRB5 HLA-E HLA-G HMGB1 HMGN5 HP HPR HPX HRG HRNR HSD11B1 HSP90AA1 HSP90AB1 HSPA1B HSPA1L HSPA2 HSPA5 HSPA6 HSPA8 HSPB1 HSPG2 HSPH1 HTRA1 ICAM1 ICAM2 ICAM3 IDH1 IDO1 IFITM3 IGF2 IGF2R IGFALS IGFBP2 IGFBP3 IGFBP4 IGFBP6 IGL IGLL1 IGLL5 IL1RAP ILK INHBC INHBE ITGA1 ITGA2 ITGA2B ITGA4 ITGA6 ITGAL ITGB1 ITGB2 ITGB3 ITGB6 ITIH1 ITIH2 ITIH3 ITIH4 ITLN1 ITLN2 ITM2B ITSN1 JCHAIN JUP KATNAL2 KCTD12 KEL KIAA1210 KIAA1614 KIF20B KLKB1 KNG1 KPRP KRT1 KRT10 KRT12 KRT13 KRT14 KRT15 KRT16 KRT17 KRT19 KRT2 KRT20 KRT222 KRT24 KRT25 KRT26 KRT27 KRT28 KRT3 KRT4 KRT5 KRT6A KRT6B KRT6C KRT7 KRT71 KRT72 KRT73 KRT74 KRT75 KRT76 KRT77 KRT78 KRT79 KRT8 KRT80 KRT84 KRT9 LAMP2 LBP LCAT LCK LCN2 LCP1 LDHA LDHAL6A LDHB LDHC LGALS3 LGALS3BP LNPEP LOC102723407 LOC102724971 LPA LRG1 LRP1 LRRC70 LRRN3 LTB4R LTBP1 LTF LUM LYRM7 LYVE1 LYZ MAN1A1 MAN2A1 MAP1B MASP1 MASP2 MBL2 MCOLN3 MED16 MFAP4 MFGE8 MGP MINPP1 MME MMRN1 MMUT MOGS MPO MRGBP MSN MST1 MTHFD1 MTREX MUC3A MUC3B MVP MYADM MYCT1 MYH1 MYH13 MYH16 MYH2 MYH3 MYH4 MYH6 MYH7 MYH7B MYH8 MYL1 MYL3 MYL6 NAPA NAPB NDN NDUFC2 NEB NEFH NFX1 NHERF2 NIN NPTX1 NRK NRP1 NSMF NT5E OBSCN OIT3 OLFM1 OLFM4 OLIG2 OLIG3 OR2T29 ORM1 ORM2 P4HB PAICS PAK1 PAK3 PARVB PCOLCE PCYOX1 PDCD6 PDCD6IP PDIA3 PECAM1 PEPD PF4 PF4V1 PFKL PFKM PFKP PFN1 PGLYRP2 PI16 PIGR PIK3CB PIK3R2 PIP PIPOX PIWIL1 PKM PLA2G7 PLEK PLG PLGLB2 PLOD1 PLS1 PLSCR1 PLTP PLXDC2 PM20D1 PMP2 PON1 PON3 POTEE POTEF POTEI POTEJ PPBP PPIA PPIAL4C PPIAL4D PPIAL4H PPP1CA PPP1CC PPP6R2 PPP6R3 PRDX2 PRDX4 PRDX6 PRG2 PRG4 PROC PROS1 PROZ PRR16 PRTN3 PSMA1 PSMA2 PSMA3 PSMA4 PSMA5 PSMA6 PSMA7 PSMA8 PSMB1 PSMB2 PSMB3 PSMB4 PSMB5 PSMB6 PSMB7 PSMB8 PSMB9 PTGDS PTPRA PTPRC PTPRJ PTTG1IP PXDN PZP QSOX1 RAB10 RAB11A RAB11B RAB12 RAB13 RAB14 RAB15 RAB1A RAB21 RAB30 RAB33B RAB35 RAB37 RAB39A RAB39B RAB3A RAB3C RAB3D RAB43 RAB4A RAB4B RAB5A RAB5B RAB5C RAB6A RAB6B RAB7A RAB8A RAB8B RAC1 RAC2 RAP1A RAP1B RAP2B RAPGEF5 RARRES2 RBMY1D RBP4 RDX REEP5 RELN RETN RGS22 RHAG RHCE RHD RHOA RHOB RHOC RHOG RNASE4 RNF11 RNF121 RNF213 RPS10 RPS27A RRAGD RRAS RRAS2 S100A11 S100A8 S100A9 SAA1 SAA2 SAA4 SBSN SDCBP SDK1 SELENOP SELL SELPLG SERPINA1 SERPINA10 SERPINA3 SERPINA4 SERPINA5 SERPINA6 SERPINA7 SERPINC1 SERPIND1 SERPINF1 SERPINF2 SERPING1 SFN SFSWAP SFTPA1 SFTPA2 SHBG SLC1A5 SLC29A1 SLC2A1 SLC2A14 SLC2A2 SLC2A3 SLC38A3 SLC3A2 SLC44A1 SLC44A2 SLC4A1 SLC6A17 SLC7A1 SLC7A2 SLC7A5 SMC1A SMIM1 SNAP23 SNTG1 SOS1 SOX13 SP100 SPN SPP2 SPRR1A SPTAN1 SRC SSC5D ST13 ST6GALNAC6 ST8SIA4 STEAP3 STOM STX7 SUZ12 SVEP1 TAP2 TBX10 TCAIM TF TFG TFRC TGFB1 TGFBI TGM2 TGM3 THBS1 THBS2 THBS3 THBS4 THNSL1 TLL1 TLL2 TLN1 TLN2 TM4SF1 TMBIM1 TMEM260 TNC TNN TPP2 TRPC5 TSG101 TSPAN14 TSPAN2 TSPAN33 TSPAN7 TSPAN9 TTR TTYH3 TUBA1A TUBA1B TUBA1C TUBA3E TUBA4A TUBA4B TUBA8 TUBB TUBB1 TUBB2A TUBB3 TUBB4A TUBB4B TUBB6 TUBB8B TUFM TWSG1 TXN UBA52 UBB UGGT1 UGP2 UGT8 UNK VAMP3 VAMP8 VASN VASP VCAM1 VCL VCP VNN1 VNN2 VTI1B VTN VWF WDR87 XPNPEP2 YES1 YWHAB YWHAE YWHAG YWHAH YWHAQ YWHAZ ZBTB17 ZFR ZMYM1 ZNF224 ZNF571 ZNF625 ZNF80 ZNF830 ZSCAN5A

Column: 12014_2024_9510_MOESM23_ESM.docx-0-GeneSymbol
Genes (187): ADAM10 ADH1A ADH1B ADH1C AFM AHSG ALDH16A1 ALPL ANG ANGPTL1 ANGPTL6 ANXA2 ANXA7 AOC2 APOA1 APOA2 APOA4 APOB APOC3 ARF3 ATP2A3 ATP2B1 ATP2B2 ATP2B3 ATP4A ATP6V0C ATP6V0D1 BCHE BDP1 BMP1 C1S CA4 CALML6 CCSER1 CCT2 CCT6A CCT7 CD34 CD36 CD63 CD81 CD9 CDC42 CES1 CFHR4 CFL2 CHD7 CLEC3B CLRN3 CLTC CNPY3 CNTN2 COLEC10 COLEC11 COMP DERA DOK6 EFEMP1 EPB42 EXTL2 FERMT3 FGA FGB FGG FLNA FLNC GLIPR2 GNAI1 GNAO1 GNAS GNB1 GNB3 GNB4 GPLD1 GRIK3 GRN H4C16 HABP2 HLA-DRB3 HLA-DRB5 HLA-E HMGN5 HSP90AB1 HSPH1 IGFBP2 IGFBP3 ILK ITGA2B ITGA4 ITGAL ITGB2 ITGB3 ITLN1 ITLN2 JUP KEL KIAA1210 KRT19 KRT24 KRT72 LAMP2 LBP LCAT LCK LCN2 LCP1 LDHA LTBP1 LUM LYZ MAN2A1 MASP2 MFAP4 MFGE8 MPO MUC3A MUC3B MVP MYH1 MYH16 MYH3 NAPB NRK OBSCN OIT3 PLSCR1 POTEE PPIA PRDX4 PRG4 PSMA5 PSMB2 PSMB4 PSMB8 PZP RAB13 RAB15 RAB30 RAB35 RAB37 RAB5A RAB5C RAB7A RAB8B RAC1 RAP1A RAP1B RAP2B RAPGEF5 RHAG RHCE RHD RPS27A RRAGD SDCBP SDK1 SERPINA10 SERPINA6 SERPINC1 SFTPA2 SLC29A1 SLC2A2 SLC2A3 SLC44A1 SLC4A1 SLC6A17 SMC1A SMIM1 SNAP23 SPP2 ST8SIA4 STOM SUZ12 THBS1 THBS2 THBS4 THNSL1 TLL2 TUBB8B UBA52 UBB UGGT1 VWF YWHAB YWHAH ZFR ZMYM1
